Gene lists read by software from the paper's tables and supplementary files (Rummagene). Names were converted to human gene symbols, whatever the organism studied; row order is not kept.

Genes (25): TAS2R3, TAS2R20, TAS2R10, TAS2R60, TAS2R5, TAS2R31, TAS2R1, TAS2R30, TAS2R39, TAS2R7, TAS2R9, TAS2R4, TAS2R38, TAS2R8, TAS2R42, TAS2R46, TAS2R13, TAS2R16, TAS2R19, TAS2R50, TAS2R40, TAS2R14, TAS2R43, TAS2R45, TAS2R41
Column: JFDS-87-1449.nxml--Unnamed_0
Caption: and sweet are governed by TAS1 receptor dimers, the bitter taste is mediated through TAS**2**  List of identified human TAS2 receptors and the chromosomal positions of the genes that encode them (HUGO Gene Nomenclature Committee, 2021; www.ncbi.org)TAS2R1TAS2R3TAS2R4TAS2R5TAS2R7TAS2R8TAS2R9TAS2R10TAS2R13TAS2R14TAS2R16TAS2R19TAS2R20TAS2R30TAS2R31TAS2R38TAS2R39TAS2R40TAS2R41TAS2R42TAS2R43TAS2R45TAS2R46TAS2R50TAS2R60

Paper: PMC9314127
